Paper: PMC7145804
Gene lists read by software from the paper's tables and supplementary files (Rummagene). Names were converted to human gene symbols, whatever the organism studied; row order is not kept.

Column: 41598_2020_Article_63074.nxml--Major_category
Caption: at 50 ng/µl, 1 µl of each primer (forward and reverse) at 15 pM, 1**2**  Primer sequences used for quantitative real-time PCRForward primerTLR-7IFNAR1IFNAIFNBIL1BIL6TNFAJAK1STAT1ATF4OASLEIF2AK2EIF2AK3EIF2S1EIF2S2EIF2S3EIF2B1EIF2B2EIF2B3EIF2B4EIF2B5
Genes (15): ATF4 EIF2AK3 EIF2B1 EIF2B2 EIF2B3 EIF2B4 EIF2B5 EIF2S1 EIF2S2 EIF2S3 IFNB1 IL1B IL6 STAT1 TNF

Column: 41598_2020_Article_63074.nxml--Gene
Genes (19): ATF4 EIF2AK2 EIF2AK3 EIF2B1 EIF2B2 EIF2B3 EIF2B4 EIF2B5 EIF2S1 EIF2S2 EIF2S3 IFNAR1 IFNB1 IL1B IL6 JAK1 OASL STAT1 TNF
